Source: Rummagene, which extracts columns of genes from supplementary tables. Genes are given as human symbols even where the study used another organism, and not in the table's order.

Genes (12): ADM APLN CLU COL1A1 EDN1 FSTL1 GDF15 IL6 PTX3 SPP1 UCN VEGFA
Column: v1.xml-TABLE_1-Unnamed_1

Paper: PMC3078974
